Paper: PMC11667495
Source: Rummagene, which extracts columns of genes from supplementary tables. Genes are given as human symbols even where the study used another organism, and not in the table's order.

Column: ALZ-20-8246-s001.xlsx-Table_S5-Unnamed_1
Genes (9): SLC33A2 DNAH3 AMMECR1L FBXL13 MICALL1 KIF1B TDRD5 CCDC14 DHX33

Column: ALZ-20-8246-s001.xlsx-Table_S6-Unnamed_5
Genes (12): COL9A1 CTNNA3 EXD2 ROCK2 BCL11A TTC8 TBC1D32 MICALL1 GRM3 DLGAP2 LRCH1 MSX1

Column: ALZ-20-8246-s001.xlsx-Table_S8-Unnamed_6
Genes (12): CACNA1A SORL1 LRIG1 FAM47E CNTNAP2 APOC1 PALM2AKAP2 CHODL KCNJ15 RHOBTB3 USP32 CHD2
